Paper: PMC10512006
Source: Rummagene, which extracts columns of genes from supplementary tables. Genes are given as human symbols even where the study used another organism, and not in the table's order.

Column: main.nxml--Gene
Caption: GDCM is diverse with more than 60 genes implicated (**Table 1**)  Common genetic variants associated with dilated cardiomyopathyRBM20BAG3PKP2MYH7DSG2DSC2TTNDESSCN5ATMEM43PLNFLNCDMDLMNADSPTAZMultiple gene variants
Genes (15): BAG3, DES, DMD, DSC2, DSG2, DSP, FLNC, LMNA, MYH7, PKP2, PLN, RBM20, SCN5A, TMEM43, TTN
